Source: Rummagene, which extracts columns of genes from supplementary tables. Genes are given as human symbols even where the study used another organism, and not in the table's order.

Genes (40): B3GNT2 CARD14 CARM1 EGFR ELMO1 ERAP1 ETS1 EXOC2 FBXL19 HLA-C IFIH1 IFNLR1 IL12B IL13 IL17A IL23A IL4 IL5 KLF4 MBD2 NFKBIA NOS2 NOS3 REL RIGI RNF114 RUNX3 SOCS1 STAT3 STAT5A STAT5B TAGAP TNFAIP3 TNFRSF9 TNIP1 TRAF3IP2 TYK2 UBE2L3 VDR VEGFA
Column: ijms-18-02650.nxml--Gene
Caption: we predicted by this method to be promising for psoriasis treatment (results summarized in **Table 3**)  Potential anti-psoriasis drugs predicted by medical genetics of targets and related literature/patentsEGFRIL17-AIL1-BIL6STAT3TNFVEGF

Genes (5): EGFR IL6 STAT3 TNF VEGFA
Column: ijms-18-02650.nxml--Target

Paper: PMC5751252
